Source: Rummagene, which extracts columns of genes from supplementary tables. Genes are given as human symbols even where the study used another organism, and not in the table's order.

Genes (7): CYP4A11, EHHADH, MTTP, SCD, SREBF1, SULT2A1, UGT1A1
Column: v1.xml-Table_1-Endpoint

Paper: PMC9036616
